Gene lists read by software from the paper's tables and supplementary files (Rummagene). Names were converted to human gene symbols, whatever the organism studied; row order is not kept.

Genes (2227): DOK1, GRIN2D, RPRD1B, KCTD10, ELAVL3, ZFP2, PHOX2A, NAA38, AZIN1, MIS18A, KLHL24, MYBL1, ERC1, SYAP1, PSPN, ELOVL5, OR10C1, NLGN3, SPACA4, STIL, ARHGAP4, RAB1A, BRAF, RSPH6A, OSCAR, DLGAP5, CD2BP2, SCAF1, ETHE1, DCDC2B, PPP1R15A, SNX22, DDR2, LAMTOR1, FOS, SDCBP2, APTX, ERBIN, ZBTB3, OR2B6, EPGN, CEND1, LOXL2, HPRT1, MED13, GPR27, UBXN4, NPC1L1, WDR38, ILRUN, VSIG10L, EOGT, ROGDI, PPP2CA, RAB43, MRC2, CDC26, KLK14, TADA3, MYBPHL, ISG15, IP6K2, LYPD3, PILRA, C1QTNF2, UCN2, RHBDF1, CYCS, HDLBP, C17orf100, IQCF1, ZNF143, PYROXD2, PPP1R12C, RHBDL1, SAP18, EIF5, EEF2, PSMD11, CDC25C, HMGCS1, VEZF1, SUOX, GATAD2A, MAPK8IP1, RABEP2, PSMA6, ATPSCKMT, TUBA1C, GON4L, GADD45G, AURKAIP1, SERF2, DCAF11, PLK5, RSL24D1, ZSCAN5A, TMEM151B, BCAS2, PLA2G4C, TTC9B, SLC35A2, ESPNL, NFAT5, BCL2L12, TAX1BP3, RFPL4B, ABCA7, FAM131A, UBE4B, ZBTB11, ARF4, RANGRF, SLC75A1, CSNK1G2, SRMS, P4HB, RB1CC1, DDAH2, HAUS2, TSTD2, CSPG5, YPEL1, ZNF581, LIM2, SAP130, FBLN5, FBXL22, UPF2, MTCH1, RSPH4A, TOR1AIP2, DCTN5, PRPF38A, CDH26, SAXO4, TFE3, CILP2, ZDHHC11, TMEM151A, TAF7L, RSPRY1, TTLL13, AP5S1, SLC35E3, PTAFR, COX7A2, B3GNT3, TIMM10B, IVD, ITIH4, CETN2, ZSCAN31, KANSL1L, JUN, TMEM82, MON1B, UBE2S, GTF2A2, IFFO1, TBC1D10A, TBK1, LRRC43, KCNE5, JUND, TEDC2, DEPP1, RRM2, CSNK1D, CKB, LARP4, TRAPPC2B, BTG1, ETF1, NDUFA11, TPI1, AK1, CMYA5, EFEMP2, MMP21, SUPT6H, NUMB, ERO1B, HSBP1, CCDC17, TSLIG1, PAF1, BRF2, GDA, ZNF619, UBE2D3, STK40, PTMS, MYADM, IL13, VCP, TBCC, PCBP1, USP11, C8G, C1S, ZDHHC5, HMGB2, F13B, HNRNPH2, ZUP1, SEPHS2, PDE1B, TMEM116, IL11, RABGEF1, ARPC5L, FBXO2, SUN2, RPS6KB2, ARPC3, PPID, CFAP119, HGS, INTS6, RFNG, ZNF394, FAM170B, CIMIP2A, N4BP2L2, GRIN3B, EFNA2, AKAP8L, POMT1, BBOF1, ZNF439, APLF, SUZ12, HCFC1, RNF40, CKS2, KATNA1, ISY1, HSPE1-MOB4, ANKRD42, FHL2, RANBP10, SLC22A13, ZBED8, PRG3, TNF, RPAIN, CSNK1G1, RLF, MITD1, ANP32E, MMADHC, ARL9, TNFRSF4, RELB, UPK3B, TRAF3, DNAJA1, KPTN, LIN52, HSD17B14, ERF, UCN, MBD1, TRIM3, ZC3H11D, UFC1, ZNF584, DGKI, SFPQ, IL34, B3GNT9, FAM53A, HAT1, GPBP1, ZC3H4, UTP3, SLC34A3, NDUFB11, C2CD4D, KDM5A, KDM6B, ADORA2A, ALDH8A1, PTK6, GFM2, ATP6V0D1, DUSP10, ARIH1, DKK1, MAGEA12, PNP, NHLH1, DHX58, YWHAZ, FRZB, TIMM44, CCNP, PSPC1, DRC5, ULBP1, SACK1F, DGAT1, E4F1, ZMYND15, TIMM17B, SKIL, SYNE4, ARPC4, ZNF610, NUMA1, TMEM120A, ASB16, C2CD3, GABARAP, PHLDA1, CELSR3, TTC39A, NCAPH2, GSTP1, GPD1, CYP2D7, PSMD14, CCM2L, PSME4, BCO2, MAPKBP1, FTSJ3, EIF1, EXOC7, MFAP1, KCTD11, SHC1, C7orf25, UBR2, FAM177B, SYTL1, TOP1, LGALS9, PIK3R3, IP6K1, PPP1CA, HSD17B13, TEKTIP1, ALDH1A2, LY6G5C, CLK1, TARS1, GAK, CWC25, HSPA1A, TCP1, KIFBP, RIMOC1, CSRP2, PSMB4, GALNT8, GGPS1, CCN1, SPX, CCDC183, GNRH1, PHF13, GCC1, FITM1, TAF6L, PSMA5, DUSP16, GARIN1A, PTOV1, PCYT1A, GRIN2C, KIR2DL4, WDR49, SAMTOR, DNLZ, OLFML2A, ZNF177, RPS26, PIGS, TUBB4B, CCDC163, C9orf153, RAPGEFL1, HSH2D, GNPTG, CSTF3, TRIM73, H1-1, OGG1, CHORDC1, TOMM20L, PRR13, DENND4A, KDM5C, RNF111, GABARAPL1, ARFGAP2, CLTB, IER2, SLC32A1, GNAT1, SERPINH1, SRSF7, PFN1, SIN3A, TAS2R4, FBXO33, CACYBP, FAU, PEF1, MYO15A, DDX5, TPBG, GCM1, YIPF3, RNF223, ATOSA, STX5, AFF4, PNLDC1, FBXW10B, GJC2, BATF3, SHBG, ITPKC, U2AF2, ALKBH7, ARTN, KLC4, SARM1, VWA3A, OXT, RAB7A, BACC1, RBM34, CGREF1, STON1, ARC, CREBRF, SPAG5, RSPH9, CFB, RASL12, ATG7, PNPLA1, FSCN3, GNMT, FHDC1, UBE2B, ITGA5, FLT3LG, TAOK2, PHYHD1, RIBC1, CD101, FAF2, TNNC2, FBXO30, TICAM1, DDX25, PIK3C2A, P4HA2, CHMP3, NCKAP5L, IL5RA, UBL7, EPG5, NGRN, NLRC3, OR8A1, HSPA6, AHSA1, NTN3, MOGAT3, CCDC74B, SYCE1L, HSPA1L, SAMD14, SLC12A8, HMX2, BTG3, SLC12A6, THAP1, ZCCHC17, ABCC2, COPA, TRAF2, MCRIP1, PGAM2, NANOS3, NUDT17, OTUB1, HNRNPA0, SIRT7, EPHX3, GLYR1, ACAT2, MOBP, ARHGEF4, CTNNA1, C1R, NUP160, DDIT3, GNAL, YTHDF1, ODAPH, TCEAL1, ADIRF, MYLK2, HPS5, LARP4B, FKBP4, ANKHD1-EIF4EBP3, BTAF1, GPN1, S100A14, HCST, GPR83, TACSTD2, NCAN, ZFC3H1, SLC6A13, MBOAT7, ZNF34, JMJD6, NIM1K, TOR1AIP1, IL17F, CMTM2, C4orf33, ACTB, FOSB, CCT8L2, GHITM, STIP1, DNAJB13, SYCP3, DNAJC7, IGLL1, GOLPH3L, PPEF2, TBC1D25, RAB1B, DENND5A, SLU7, LRG1, PLA2G4F, BDH2, KANK1, MIEN1, ZNF415, GPN3, POMP, TAS2R14, SSX1, DRP2, CCDC47, RLIM, LMAN2L, PAPOLA, DNAJB1, SLC23A1, C3orf38, COPB1, KRTCAP3, CCDC13, SACK1E, CCDC166, CCNB2, TPM2, KHDRBS1, TMEM42, C11orf71, SAMD4B, TXK, DNAJB12, CUTA, SLC41A2, KLHL35, JSRP1, PARP2, PEX19, MARCKSL1, IFRD1, DHX38, ZNF280A, BAIAP2, KDM6A, PRRT2, TMEM41B, SNX3, ZKSCAN5, YTHDF2, KIAA0753, CYB5D1, RBM22, EGR4, CHRNE, PNCK, LCN12, DYNLT2, EXOSC8, C1orf56, PRR19, LRRIQ4, IER5L, PET100, CRY1, CRIP2, CTSV, SNIP1, FZR1, EIF2S2, HP1BP3, BAG6, ENSA, C11orf91, NAT10, SYT5, SLC22A1, AMDHD2, ANG, ARPC4-TTLL3, USP9X, MAPRE1, CHMP5, EHD1, TMCO2, EFCAB7, C9, PARVG, SELENOH, C19orf38, CDC37, KCNH3, CTH, USP30, ACTC1, BCORL1, TOX4, IKZF4, HGFAC, TMF1, HR, POFUT4, PLEKHO2, FFAR3, CLIC4, OR2B2, KIF9, LSMEM1, FOSL1, RCAN3, MYL12A, ULK1, HAPLN3, PPP4R3B, SDHAF1, RTF2, ISM2, UBQLN1, SPACDR, BST2, LRRC8A, TSPYL2, SLC17A8, PNPLA2, TCEAL9, RBBP6, NEIL1, CCDC9, TSC22D4, EPB41L5, MRPL28, MFSD11, PLCD4, SRRT, SNAPIN, SLC10A6, ST8SIA5, WNT16, DDX28, GPC5, NIPBL, MAFA, ZG16B, FNDC7, SF3B5, PSMA4, SYN1, CLEC18B, LRGUK, AKT1S1, ASB10, TUBA1B, VIPAS39, RBM7, DNAJB6, SDCBP, SMIM26, MC1R, NRDC, EMD, PPARD, ALG10, CSF3, RNASEK, PRDX1, LCOR, NR5A1, PIH1D2, UBALD1, CEBPA, NCSTN, RAB5C, ITGB2, CNIH2, MIS12, KNCN, NBR1, TMEM210, TMEM171, NAPA, AAMDC, CCDC88A, SLC23A3, TSPOAP1, CASP10, MED31, MOV10, CLK3, UBXN7, TINF2, UBL5, SPTY2D1, GUCA1B, PPME1, RBM10, AURKC, CRK, ARAF, SREBF1, RSRP1, MPC2, KRT18, TOMM6, MRPL49, NCKIPSD, DTL, NFKB2, NFE2L2, CTNNAL1, TSACC, ANKRD65, METTL4, GLYATL3, FBXO8, RALY, MXD1, SORCS2, F2, CSRNP1, SREBF2, TAF7, SERTAD1, OSCP1, LTC4S, DNAJB9, STAB1, PABPN1L, FAM161B, TP53INP2, DCAF4L1, AHDC1, FFAR1, TBC1D10C, TAF2, POLK, CUBN, MASP2, ARL6IP1, H2AZ1, PXDNL, POLE3, RC3H1, C5AR1, KCNK7, POLR2K, DLST, BICRAL, DERA, RHBDD3, RPL36AL, RAB33B, SRSF4, GJD4, WFDC2, ARHGAP27, LETM2, SH3BGR, OR11H2, TM6SF2, UNC5CL, SANBR, SELENOW, SPDYA, TGFB2, CYTH2, LEAP2, ARF5, RNASEH2C, HSP90AA1, NEB, HAPLN4, CALN1, ITGA10, RRP8, GPATCH3, CXCL11, HOXA4, SCFD1, CLEC3B, GOLPH3, SHISA4, IDI2, SPCS1, ZNF335, HES4, MTFR2, KDM3B, SENP5, AGO3, ANAPC15, SCN1B, DDX39A, PSMB6, THEM5, TOB2, EIF3J, PERM1, TBR1, FCGRT, CCDC28B, TMEM247, EGR3, CHMP2A, XPNPEP3, ITGB1BP2, DPM1, LAT, RAB30, NPAT, C1QTNF3, SPDYC, U2AF1L4, TATDN1, RSRC2, GPR84, CERS1, ACTL7B, CTSA, MFAP2, SWT1, HSPA1B, ADRM1, LRTOMT, MICAL2, SERP1, MDP1, NFKBIE, CDCA5, TMEM59L, MEF2B, NKX6-3, ACYP2, ZNF546, PLIN4, PSMA2, SEZ6L2, STPG3, TRAPPC14, CEACAM20, LRIT3, PKD1L1, IER5, TLX2, PTGES3, CDKN1A, ATXN2L, BANF1, VPS37B, CDCA3, CDRT4, RASSF10, LSMEM2, ROPN1L, FAM194C, NUDT9, SLC5A2, GATM, TBCCD1, SCYL2, IL17C, NECTIN2, INHBC, DEDD2, NFKBIB, NEU1, CAPZB, SOX3, CNPY4, WDR1, GON7, ACTR3, SPMIP6, RPS27, MYL9, PSMB7, MT1E, CPT1C, ARID4B, SNAP23, RBM33, CHRNA2, NPC1, PRDM13, CDC42EP2, COL20A1, SLC45A3, HYPK, NPAS4, PLOD1, ID2, GARIN5B, MRPL51, SMIM24, SLC4A3, MPLKIP, NFKBID, SLC9A1, TMEM39B, KCNJ6, HNRNPA2B1, CHD3, TMEM225B, PTPN6, AKIRIN2, FCF1, TMEM258, CNKSR1, TRIM74, ACTN3, PSMC5, TMSB10, MXD4, SLC17A9, MCF2, ING1, UFD1, B3GNT6, TMEM25, TIPARP, RNF103, SHOC2, CCDC117, ATP2C1, GARIN4, TAS1R3, NUTM2B, EPHX1, GP5, ASIC3, RBM23, SLBP, BANP, YY1AP1, PSMD2, CHRNA5, CCDC85A, CNN1, NPB, ZMAT2, THAP3, ANKK1, ADRA2A, CDC34, SYT11, CDKL2, ATAD2, LRRC3C, CD68, CAPN15, CYLD, TRIP12, DRD4, CCR4, FXR1, PPP1R37, ZCCHC8, LRRC73, IL17RE, GPHB5, SACK1C, GARIN1B, CHN1, CLDN19, PABPC4L, FCGR1A, P2RY4, ZNF165, P4HTM, MUS81, P4HA1, CNTNAP2, STRADA, KHDC4, CSRNP2, PHKG1, ATP6V0B, FAM32A, TICRR, SF3B1, PRKD2, GADD45B, UBXN1, MTMR14, IMPG2, ODR4, PGAM5, SNRPA, TNFSF9, CFAP157, PSMC3, KCNMB4, TXNL1, GSK3A, UBAP1, VHLL, TTC33, LDLR, SETD1B, EFNB3, WDR47, NEU3, RAB40C, GRWD1, TMEM240, PCF11, DPM3, MPP4, AP2M1, SPATA2, APH1B, TUFT1, DCTN2, DDX3X, C17orf67, KRABD5, HES3, NXF1, CDO1, SAR1A, BABAM1, TCP10L, CDK2, RHOB, FAM135A, TIRAP, ROMO1, RAB5A, CACFD1, YTHDF3, EID2, GFRA3, SEMA6C, ARL2BP, ZNF782, GPR75, NOP16, HOMER1, LRRC39, SRP14, ZFPL1, ADPRHL1, SPATS2, BST1, WDR97, SESN2, GPBP1L1, SH2D5, GPR50, JUNB, CREB3, COX6A2, MIB2, ARL10, IQCN, ELP4, GCNA, CRABP2, SH2D4B, HSPH1, MAB21L3, ZNF547, MIA, TPM4, UBE2A, JMJD1C, CUL9, ZNF548, SAFB, TPRKB, CST6, SPOCK2, ZYX, ADAMTS6, LIN54, SMKR1, VASN, JMJD7, PSMD8, SRRM5, NACAD, STX4, TCEAL3, PPP4C, GRAMD2A, ITFG2, CD14, MAPDA, CDKL4, ENTPD2, MCM7, PCBP4, EIF4G2, SARAF, MAP1B, EIF1B, GIPC2, SLFNL1, PEA15, FAM43A, TNFRSF13C, IGFALS, TUT7, CCT3, KCMF1, KCND1, PGGHG, BTBD19, MTMR11, FAM209B, SARNP, PDLIM5, HNRNPU, RGP1, PNRC1, TAS2R10, AVIL, ABHD3, ABI1, PBXIP1, TAGLN, ZNF354A, PAIP2, KIF20A, ALDOC, MAP3K7CL, AKAP8, PDAP1, LCK, VAMP1, DVL3, IRGQ, GZMM, SPMAP2L, MAFG, PSMD10, HEXIM1, CDC45, RHOF, ZNF382, SRPRA, MUC20, PLPP2, SLC35D2, AOC3, MMP9, ANKS1B, COA3, BEST2, MTX1, AJM1, WASF1, CARS1, C22orf39, VWCE, ZNF763, PHF23, CYP26C1, AIM2, LGALS3BP, SEMA4D, IL5, REC8, WDR20, PRR7, ZBED8L, LASP1NB, LRCOL1, OR2T8, REL, YIPF7, LY6G6C, ETFDH, B4GAT1, RGS11, XRN1, TEKT2, UBE2C, ZNF709, CPA2, PDPK1, VMP1, PRR4, RAB5B, APC2, SLC25A2, ADGRF3, COPE, CLCN1, LCT, TMEM8B, CCNL1, HSPE1, AP2B1, CLDN12, SLC35G5, C9orf50, CLIC1, CCDC200, ELL2, SEC22B, SMG6, C8orf88, DPYS, COQ10B, KRTAP5-7, DNAI7, PSMC2, ASGR1, RHO, TCTA, TSEN34, ATF5, SKP1, UBTFL1, HSPA8, SERPINF2, DNAJC8, PYY, CTRC, PSENEN, LRP2BP, YME1L1, ESAM, REEP2, CHRM4, CNTROB, FAM53B, DEMA1, ACRBP, HSPB3, VPREB3, BIN3, FEN1, TIMM29, CFAP206, PIM3, PMAIP1, TMEM235, EIF4A1, GPT, ZNF880, FLACC1, NME5, FAM151B, SNX11, PRRC2A, SAP30BP, RAB34, IYD, RBM4, ZBTB40, NLRP14, IAH1, ADAM20, KDELR1, GLYCTK, TLR9, BECN2, SNORC, FBP2, ZFAND2B, SF3B4, C2orf42, PKNOX1, ADIPOR1, SERINC4, SDF2, HSD17B7, LRRC56, FAM229A, ACTRT3, VRK3, MRPL9, DRAP1, TFAP2E, PCDHGA2, USP50, TMEM223, MYO1A, PLAC8L1, CDHR4, OAS2, RAB42, UNC119, TENT5B, PPM1D, TRMT112, VSIG2, CC2D1B, OFD1, KMT2E, ATP6V1F, SPON2, TPM1, WASL, MAT2A, KDM3A, SNX14, SCG5, ICAM3, PSMD13, SPINDOC, LYG2, SF3B6, TNFRSF11A, ZNF655, IRF7, UBB, COXFA4L2, PRRG3, MED15, STX10, SCT, USP21, BTLA, SPRED3, PRRT4, PIP4P1, FBXL13, H3-3A, CCDC170, FAM180B, INCA1, UBE2H, CCT6A, CFAP70, USP18, OIT3, SLC3A2, UAP1, CHADL, UCP3, CHD2, PNPLA7, LY6G6F, ZNRD2, SPAG9, TAS2R7, TSGA10, SIRT2, UXT, TAMALIN, MYADML2, SPMAP1, TMEM59, WFIKKN1, C19orf81, NXT2, BNIPL, DKK4, OR4F6, BAG3, EPM2AIP1, PSMB11, ALPK3, KIAA1614, BAAT, MAP7D2, SLC8A2, HOXC11, MROH6, CYB5B, CENPE, SLC5A11, CEBPB, CBX5, SHISA8, OR5B21, SLC5A5, MKNK2, RGS2, GPRASP1, EAPP, CABP4, MOK, FBXO46, PCGF3, CAVIN3, SNRPG, SIDT2, CFAP96, A1BG, OTUD5, KCNN1, ZNF432, HSD3B7, TERF2IP, RAB5IF, BUD31, CHAC2, TUBA4B, SLC25A44, GUCA2A, NFKBIZ, ARG2, ZFAND2A, LIMD2, GTF2B, SLC66A2, GNAS, ARMCX3, GPR88, ARL14, SSTR3, VPS39, PRRT3, MRPL18, ZACN, AP4M1, TRMO, RBM5, CCDC157, PTGER1, MOB3C, UBR1, VCL, ZNF593, CFL1, KLHL26, RPA3, PEX16, GSDME, ZMYM5, FLNA, GPHRB, C6orf47, ABCF3, MYO9B, SPATA6L, SCGB1D1, ATP6V0C, USPL1, PSMC4, BRD4, FBRS, CEACAM19, CENPL, OR2AE1, PSMB3, ZNF473, PEX39, CELF6, TMEM216, ERN1, CD200R1, ANKRD37, CYSTM1, PLOD3, ACD, OCEL1, BORCS6, FAM209A, TPT1, STMN4, ZSCAN10, WDR5B, ZNHIT2, DAPK3, SLC35B2, CXCL10, RRAD, SQSTM1, NEURL2, CTXN1, LEFTY1, FUT5, MAF1, IHH, LAMP1, MYL6, GPBAR1, GDPD2, CDC6, CCIN, RFXANK, AMPD1, RHEBL1, HSP90AB1, HCN2, SUGT1, CDKL3, PSMD1, KDM2A, SBDS, NDUFA2, AUP1, SOCS1, PPP2R2D, CNN2, PSMA7, TCEA3, TMEM259, SLC35D3, TUBA8, EIF1AD, SGK1, KIF18A, OAZ1, CYB5R1, OR13C5, CLEC18A, ZNF428, TNFRSF18, C16orf90, SLC30A1, SPNS1, TRIP6, DIAPH3, ZBTB21, NR4A1, RASGRP2, ID3, UBALD2, FAM219A, CDH24, BGLAP, BSDC1, PLEKHB2, SSH3, SEC23B, SRF, WDR83OS, SRSF5, TPD52L2, PIP5KL1, TMEM88, MRFAP1L1, SLC25A34, PUM1, RBSN, PGBDF, HIKESHI, KCNK4, MAP1LC3B, MTNR1A, AGBL2, TSPAN31, GDF9, GGN, MCL1, QRICH2, SSC5D, H3-3B, PODNL1, RIN1, THAP2, SMG8, RPL3L, SUSD2, HEXIM2, RECQL4, GPR15LG, WAC, EZH2, AP2A1, PSCA, DNAJB4, FAM171B, ISY1-RAB43, OCSTAMP, ZCWPW1, LRRC26, TP63, PHTF1, ITGA9, FOXI1, AZI2, MAGOH, OR51V1, SERTAD3, CATSPERH, SNRNP40, PGF, CCDC154, ANKHD1, CAPN3, CKS1B, HNRNPM, NPLOC4, SPATA32, LRP10, LYG1, SNAI1, LTB, FIMP1, PLEKHO1, MED26, TMEM101, ZNF491, CHRD, ANO7, ADAM11, LHB, NKAIN1, MT2A, MICOS13, EWSR1, SYF2, ELL, PHLDA2, TESK1, RAX2, SETD5, LDLRAD1, SAT1, PPIL2, HMCES, PSMD3, ZNHIT1, TTC5, PSMB1, SHD, ATF4, TMEM135, TBX2, CNPY2, C11orf96, CHTF8, MAP1LC3A, NASP, LAG3, PPWD1, SPTBN5, MRFAP1, TIGD3, INPP5K, CENPN, C14orf119, DTX3, SGK2, TBC1D15, APOE, DDX27, ZNF703, BAZ1A, SPAG1, MIOX, PTRHD1, HES7, SKOR1, C1orf122, SRSF3, MOAP1, SLC38A8, WTIP, LZTFL1, CCT4, PRR14, DYRK1A, ACTL10, RNF115, ZNF410, TLL2, CIC, EIF3I, TRAPPC4, CDC50B, AJUBA, ST13, ACOT12, ATF3, ORMDL2, ELF3, KIF14, APBA3, CTNND1, RPS21, GSC2, SLC6A16, CCR10, SAFB2, EEF1AKMT1, ATP6V1D, HTRA3, TRIR, PRR35, TMEM106A, LYPLA2, ADAP2, AMN, COX8A, RASL11A, GPR25, ANKDD1B, PMM1, ATG2A, ATP1B2, PSEN1, RAB4B, TPP1, UPK1A, PHF1, EPPK1, CSNK1A1, SLA2, LOXL3, UBC, MED29, PPP6C, TINCR, SOST, TMC4, PRDX5, FTL, ZNF644, RUSC1, ARFIP2, ECD, EID1, CACNB4, CANT1, CSAG3, MZB1, SUPT7L, ANKRD45, SPRTN, NCOA3, CLU, GPKOW, UBE2M, UBA7, NUSAP1, MRPL54, RIOK3, CASTOR1, ADIG, ASH1L, MORF4L2, C19orf73, CHRNA10, TNFAIP1, LRRN4CL, SELPLG, INO80D, FGF17, LRRC59, TMPRSS9, HSPA9, HK3, CFP, CFAP53, PRAF2, ICA1L, SRSF2, RBM44, CCDC121, AGAP2, IL12RB2, USP5, CPLX3, ILK, PSMB2, CDKN1C, ARID4A, NMB, HMMR, TRA2B, OR51B2, LZTS3, MEF2D, ZNF93, EMSY, WTAP, FLCN, BSG, FILIP1L, CDK7, PNMA1, TRPV5, ETNK1, STXBP2, MAP1LC3C, MYH3, TEX29, HSD17B8, GAL3ST1, CNR1, ATP2A1, SELENOK, BRI3, BOLA1, RAB13, CATSPERG, CITED4, RIT1, CYP2D6, SLC4A1AP, SLC30A7, RAB38, HDAC5, LSM3, MYH9, FBLN7, HPN, ARPC5, ZGRF1, PRR15, MSRB1, PTCH2, PSMG1, SCAND1, HSPA14, DNAH12, CFAP184, ARID3C, NUTM2D, GALR3, ADAM32, ARHGAP45, FOXC2, PAK6, SLC27A3, AP1G1, TUBB3, LOC728392, PRPH, DMRTA2, LAMTOR3, CLTC, JTB, LRRC69, LRIF1, SAT2, PHKG2, KLKB1, DHX40, HAP1, ARF1, DCUN1D3, NLRP1, GNB2, HAS3, TAS2R8, LCP1, SPEF1, ETV2, LRRC23, IFI27, FBLL1, LTK, HNRNPC, COX8C, TPH2, PI4KB, TMED6, LRRD1, HYAL2, GAL3ST2, MT1G, TMEM139, C19orf84, CENPW, KCNJ18, NUDC, RPL18, SPIB, LDHC, MASTL, ACSBG1, UQCC4, RFPL4A, PNKP, HNRNPH3, HSPB1, HAMP, ZNF324, B9D2, VPS26A, CD81, TSPAN4, ACTG1, OST4, DHDH, CRYAB, TRIM36, SYCE2, GPR35, CLN8, ALDH16A1, FBXO48, MAFF, MPC1L, PSMC6, SREK1, CHMP1B, NKX6-2, HSPB2, PTH2, CAP1, RASL10A, PCNT, MAGIX, OVGP1, WDR19, DAZAP2, PLPP5, SLC6A20, ARID3B, NEK11, SMAD6, CEL, HOXA10, HINFP, PNRC2, PDE6G, SND1, PELO, NTAN1, HHIPL2, HSPA4L, NHLRC1, BEST1, ACTA1, SPEM2, FERMT3, TXLNA, MYH15, SBSN, CRTC2, ADIPOR2, MAPK13, UNKL, LYSET, C1QTNF12, OLFML3, HBP1, COQ7, BRD8, SLC16A4, CA11, SERINC1, ACBD7, IDI1, SLC22A14, RNF181, RBM14-RBM4, GRN, CAPN11, GBP2, OR52W1, MFNG, KGD4, SLC26A4, PLIN5, SOD1, PRUNE1, DVL2, CTSK, ENDOV, GPR75-ASB3, MSLN, NSMCE2, TRA2A, NKAPL, CD79A, AP5Z1, TRPV6, TMUB2, MGAT2, CHCHD1, MFSD1, POU3F1, FAAH, DUSP8, DLG2, ALYREF, KIAA0232, LUZP1, B4GALNT1, KAT2A, ATF2, GREP1, ERRFI1, LRRC57, RASD1, FDFT1, ADAMTS10, BCL10, HSD11B1L, PROSER3, PPP1R15B, SPMIP10, HIGD2A, PLA2G12B, REM2, BAZ2A, ANKLE1, CYP26A1, NOSIP, MAGT1, CNOT1, COL7A1, WDR45, GJC1, MINAR1, DLG4, CIMIP7, TXNDC15, SERPINC1, HTRA2, NOP10, WIPF2, C1orf35, IFI35, TROAP, SCAMP3, PSME3, LIN37, KCTD9, FAM53C, ARL16, TICAM2, SCRN1, IFITM10, IFT20, RECQL5, CPLANE2, RINL, ZFP36, EGR2, DUSP1, CATSPER3, ZNF574, RNF10, COPRS, GLMP, YIPF1, NXPE3, PRKCG, BHLHA15, LGALS4, BMP8A, TEAD3, DOLK, CLIC2, HPCA, C16orf46, SCARF2, RPRML, OR10X1, PON3, DCST1, MPDU1, FAM186B, ZNF843, ZRANB2, TMEM253, RNF183, TEPSIN, GSTM3, TTLL3, GPR4, RNF215, SLC45A2, GRK7, CYB561D2, ARHGAP33, SH3GL1, HAX1, GLA, C1orf216, TEAD1, CCDC180, CDCP2, RND1, SEMA3B, FAM3D, DDN, SMCR8, CD164L2, TUBB2A, FAM234B, PODN, KLHL33, NGB, ODAD3, LMAN1L, EFNA3, CNTD1, DNAAF3, CRACR2B, TAX1BP1, EMC6, CARMIL3, LAT2, TMEM272, TAF10, GTF3C3, SGTA, HOOK3, CBY3, MICU1, FIBP, CYBC1, ORAI2, N4BP2L1, FES, MRPS26, MXRA8, CCDC97, MLF2, ZNF207, PFDN5, EP300, FAM167B, RASL10B, SYT15, PYGM, TJAP1, ZNF789, YTHDC1, GABRR2, TUBA1A, TGM4, CTSW, NCR3, COPZ2, WBP1L, IST1, DNHD1, ZNF24, RAB39B, TOE1, ARL5C, FOXJ1, SOWAHB, TRPV1, RBM42, LYRM2, BMP4, ATP6V1G1, HGD, ERICH4, ARF6, SCRIB, TUSC2, CPNE9, EGR1, STRC, PASD1, MTA2, VARS1, PPP1R27, TMEM200B, AKAP5, KRT10, PRC1, GMPPB, SWI5, PDZK1IP1, EFCAB12, STON1-GTF2A1L, CYP27A1, PTRH1, MRPL27, CHAC1, ZNF830, SUMO2, GTF2F1, SYNJ1, CCER2, SECISBP2, RPRD2, DYNLL1, WDR55, GDI1, WBP2, DYNLT2B, NR2C2, PHEX, AKIRIN1, FKBP1B, CIART, DRC9, ZNF281, DUSP5, SGSM3, NPM2, PHF8, HPX, ZNF446, PPP1R13L, PRAM1
Column: 41467_2023_43157_MOESM6_ESM.xlsx-K562_As_up_promoters-A3GALT2
Caption: other readouts, however, including transcription itself, were less pronounced. An active promoter histone mark H**3**  Supplementary Data 3

Genes (37): RPS6KB1, AAGAB, DPY19L4, KIN, PFDN4, PALB2, MKRN2, TOR1AIP1, FRA10AC1, DSTYK, USP17L11, RPS7, IQCH, UGCG, SUPT4H1, PRELID3A, ALG10B, GAPDH, ATAD2, ATP5F1C, NME1, MFF, CLTC, MRPS23, SNX16, NME1-NME2, NBL1, B4GALT7, TUBD1, WWOX, RPS20, BRWD1, POLG, DCTN5, PPM1D, RCC2, RIPK2
Column: 41467_2023_43157_MOESM10_ESM.xlsx-MCF7_promoters_at_NHS_peaks-AURKAIP1
Caption: Fig. 6a. A small number of peaks unique to NHS (Fig. 6a, Supplementary Data **7**)  Supplementary Data 7

Paper: PMC10654513 (part 2 of 2)
